Gene lists read by software from the paper's tables and supplementary files (Rummagene). Names were converted to human gene symbols, whatever the organism studied; row order is not kept.

Genes (7): MUC5AC, MUC4, MUC2, GAPDH, MUC5B, MUC1, MUC6
Column: jvms-85-1269.nxml-Table_1-Gene

Paper: PMC10788179
